Paper: PMC8607722 (part 4 of 20)
Source: Rummagene, which extracts columns of genes from supplementary tables. Genes are given as human symbols even where the study used another organism, and not in the table's order.

Column: 40246_2021_368_MOESM3_ESM.xlsx-DE-ACC-Unnamed_9
Caption: We have used single-cell RNAseq data from **3**  Additional file 3. Supplementary Tables - 4, 10, 13, 14, 17, 18, 19
Genes (2419): AACS, AAK1, AASDHPPT, AASS, ABCA1, ABCA10, ABCA5, ABCA6, ABCC5, ABCC8, ABCC9, ABCE1, ABCG1, ABHD12, ABHD13, ABHD14A, ABHD6, ABLIM1, ABRACL, ABTB3, ACACB, ACADVL, ACAP3, ACBD7, ACOT11, ACOT7, ACP1, ACP6, ACSBG1, ACSL4, ACSL6, ACSS1, ACSS3, ACTB, ACTL6B, ACTN1, ACTN2, ACTR10, ACTR2, ACTR3, ACTR3B, ACTR6, ACVR2A, ACYP1, ADA, ADAM11, ADAM22, ADAM23, ADAM9, ADAMTS19, ADARB2, ADCY1, ADD2, ADD3, ADGRA1, ADGRA3, ADGRB3, ADGRG1, ADGRL2, ADGRV1, ADHFE1, ADORA2B, AEBP1, AFAP1, AFF3, AGAP2, AGBL4, AGFG1, AGPAT4, AGT, AGTPBP1, AHCYL1, AHCYL2, AHI1, AHNAK, AHNAK2, AIFM3, AJAP1, AK5, AKAP11, AKAP5, AKAP6, ALDH1L1, ALDH1L2, ALDH2, ALDH7A1, ALDOA, ALDOC, ALS2, AMD1, AMER2, AMN1, AMPH, AMZ2, ANAPC13, ANAPC5, ANGPTL4, ANK3, ANKDD1A, ANKH, ANKIB1, ANKMY2, ANKRD13C, ANKRD18A, ANKRD18B, ANKRD30B, ANKRD36, ANKRD36B, ANKRD50, ANKRD9, ANKS1B, ANO3, ANO4, ANO8, ANOS1, ANXA7, AP1G2, AP3B2, AP3M2, AP3S1, APBB1, APC, APC2, APCDD1, APLP1, APLP2, APMAP, APOE, APP, APPL1, AQP4, ARF1, ARF3, ARF4, ARF5, ARFGEF2, ARFGEF3, ARHGAP18, ARHGAP20, ARHGAP24, ARHGAP5, ARHGDIG, ARHGEF1, ARHGEF10, ARHGEF26, ARHGEF3, ARHGEF4, ARHGEF40, ARHGEF7, ARID5B, ARK2C, ARL1, ARL15, ARL2BP, ARL4A, ARL4C, ARL6, ARL6IP1, ARL6IP5, ARL8B, ARLN, ARMH1, ARPC1A, ARPC2, ARPC3, ARPC5L, ARPP19, ARPP21, ARV1, ASAH1, ASNS, ASNSD1, ASPNAT, ASXL3, ATAD1, ATCAY, ATG16L1, ATL1, ATP11B, ATP13A2, ATP13A4, ATP1A1, ATP1A2, ATP1A3, ATP1B1, ATP1B2, ATP1B3, ATP2A2, ATP2B1, ATP2B2, ATP2B3, ATP5F1A, ATP5F1B, ATP5F1C, ATP5IF1, ATP5MC1, ATP5MC3, ATP5MG, ATP5MJ, ATP5MK, ATP5PB, ATP5PO, ATP6AP1, ATP6AP2, ATP6V0A1, ATP6V0B, ATP6V0C, ATP6V0D1, ATP6V0E2, ATP6V1A, ATP6V1B2, ATP6V1C1, ATP6V1D, ATP6V1E1, ATP6V1F, ATP6V1G1, ATP6V1G2, ATP6V1H, ATP8A1, ATP8A2, ATP9A, ATR, ATRNL1, ATRX, B3GALNT1, B3GALT2, B4GALNT1, B4GALNT4, B4GALT6, B4GAT1, BACE1, BAIAP2, BAIAP3, BASP1, BAZ2B, BBOX1, BBS2, BBS7, BCAN, BCAP29, BCAP31, BCAT1, BCL11A, BCL11B, BCL6, BDH2, BDP1, BEND5, BEND6, BEX1, BEX2, BEX3, BEX4, BEX5, BICDL1, BIN1, BIVM, BLCAP, BLOC1S2, BMAL2, BMERB1, BMP2K, BMP7, BMPR1B, BMPR2, BNIP3L, BRAF, BRK1, BRWD1, BSN, BTBD1, BTBD10, BTBD3, BTBD8, BTF3, BTNL9, BUD23, BZW2, C11orf58, C11orf87, C12orf76, C19orf18, C1orf115, C1orf198, C2CD5, C2orf72, C2orf80, C8orf34, C9orf72, CA10, CA11, CABLES1, CABP1, CACHD1, CACNA1A, CACNA1B, CACNA1C, CACNA1D, CACNA1E, CACNA1G, CACNA1I, CACNA2D1, CACNA2D3, CACNB4, CACNG3, CACNG8, CADM2, CADPS, CALB1, CALB2, CALD1, CALM1, CALM2, CALM3, CALN1, CALY, CAMK1D, CAMK2A, CAMK2B, CAMK2D, CAMK2G, CAMK2N1, CAMKK1, CAMKK2, CAMKMT, CAMKV, CAMLG, CAMSAP2, CAP2, CAPN2, CAPRIN2, CAPZA2, CARMIL1, CASD1, CASTOR1, CAT, CBLN2, CBLN4, CCDC136, CCDC144A, CCDC148, CCDC181, CCDC186, CCDC28A, CCDC34, CCDC66, CCDC82, CCDC85A, CCDC85B, CCDC88A, CCK, CCN2, CCNC, CCND2, CCNH, CCNI, CCNT2, CCP110, CCPG1, CCSAP, CCSER1, CCSER2, CCT2, CCT3, CCT5, CCT6A, CCT7, CCT8, CD200, CD47, CDC123, CDC14A, CDC27, CDC42, CDC42EP3, CDC42EP4, CDC7, CDH10, CDH12, CDH13, CDH18, CDH20, CDH7, CDH8, CDH9, CDK14, CDK5, CDK5R1, CDK6, CDKL2, CDKL5, CDKN2D, CEBPG, CECR2, CELF2, CELF4, CELF5, CENPC, CEP126, CEP15, CEP170, CEP43, CEP57, CERS5, CERT1, CES4A, CFAP298, CFAP36, CHCHD7, CHD3, CHD5, CHDH, CHGA, CHGB, CHID1, CHKA, CHL1, CHM, CHML, CHMP5, CHN1, CHN2, CHORDC1, CHRD, CHRDL1, CHRM3, CHST15, CIP2A, CIRBP, CISD1, CISD2, CIT, CKB, CKMT1B, CLASP2, CLCN3, CLCN4, CLDN10, CLDND1, CLIP3, CLK4, CLOCK, CLSTN1, CLTA, CLTB, CLU, CLVS2, CLYBL, CMAS, CMYA5, CNGB1, CNKSR2, CNN3, CNNM1, CNR1, CNRIP1, CNST, CNTFR, CNTN1, CNTN2, CNTN3, CNTN4, CNTN5, CNTNAP1, CNTNAP2, CNTNAP4, CNTNAP5, COA3, COBL, COL12A1, COL16A1, COL19A1, COL21A1, COL24A1, COL25A1, COL27A1, COL4A5, COL5A2, COL5A3, COL9A1, COL9A2, COPRS, COPS2, COPS8, CORO6, COX6A1, COX6C, COX7A2, COX7A2L, COX8A, COXFA4, CPE, CPLX2, CPNE4, CPNE5, CPNE7, CPNE9, CPQ, CPSF6, CPT1A, CRACDL, CRB1, CRBN, CREBRF, CREG2, CRH, CRTAC1, CRYM, CSAD, CSDE1, CSE1L, CSGALNACT1, CSMD1, CSMD2, CSMD3, CSNK1G1, CSNK2B, CSPG5, CSRNP2, CSRNP3, CSRP1, CST3, CSTF3, CTNNA2, CTNNAL1, CTSB, CTSH, CTSL, CTTNBP2, CTTNBP2NL, CUL1, CWC27, CXADR, CXXC4, CYB561, CYCS, CYLD, CYP2J2, CYP4X1, CYRIA, CYRIB, DAAM2, DAB2, DACH2, DAP3, DBI, DCC, DCLK1, DCLK2, DCP2, DCTN1, DCX, DCXR, DDR1, DDX1, DDX10, DDX17, DDX24, DDX3Y, DEGS1, DELE1, DGKB, DGKE, DGKH, DGKI, DIO2, DIP2A, DIPK1A, DIRAS2, DLD, DLG1, DLG2, DLGAP1, DLGAP2, DLX1, DMAC1, DMD, DNAH14, DNAH6, DNAH7, DNAJA1, DNAJA4, DNAJB14, DNAJB9, DNAJC10, DNAJC12, DNAJC19, DNAJC6, DNER, DNM1, DNM1L, DOCK1, DOCK10, DOCK3, DOCK5, DOCK7, DOCK9, DOK6, DOP1A, DOP1B, DPF3, DPM1, DPM2, DPP6, DPY19L2, DPY30, DPYD, DRC11, DRP2, DSCAM, DSEL, DST, DSTN, DTNA, DTNB, DUSP26, DUSP3, DYNC1I1, DYNC1I2, DYNC1LI1, DYNLL1, DYNLT3, DZIP3, ECHDC2, EDIL3, EDNRB, EEF1A1, EEIG2, EFCAB7, EFEMP1, EFEMP2, EFHD2, EFNB3, EFR3A, EFS, EI24, EIF1, EIF1AX, EIF1B, EIF3A, EIF3L, EIF4A2, EIF4G2, EIF4G3, ELAPOR1, ELAVL2, ELAVL4, ELL2, ELMO1, ELMOD1, ELN, ELOC, ELOVL2, ELOVL4, EMC4, EMID1, EML3, EMX2, ENC1, ENHO, ENO2, ENOSF1, ENOX1, ENPP4, ENPP5, ENTPD1, ENTPD2, ENTPD3, ENTPD4, ENTREP1, ENY2, EPB41L1, EPB41L3, EPB41L4B, EPDR1, EPHA3, EPHA4, EPHA5, EPHA7, EPHB6, EPHX2, EPHX4, EPOR, ERC1, ERC2, ERICH3, ERLEC1, ERO1A, ERO1B, ESYT2, ETNK1, ETNPPL, ETS2, EVL, EXOC6, EZR, F3, FABP7, FADS2, FAIM2, FAM107A, FAM169A, FAM174A, FAM184A, FAM216A, FAM234B, FAM3C, FAM81A, FAM8A1, FANCL, FAR1, FAR2, FARSB, FASTKD2, FAT1, FAU, FAXC, FBXL16, FBXL2, FBXO16, FBXO28, FBXO34, FBXW7, FCGRT, FEM1B, FERMT2, FERRY3, FGD6, FGF12, FGF13, FGF14, FGF2, FGFR2, FGFR3, FGFRL1, FHL1, FIS1, FKBP10, FKBP14, FKBP1B, FKBP3, FLNB, FLRT3, FMN1, FMNL2, FNBP1, FNBP1L, FNIP2, FOCAD, FOXO1, FOXP1, FRAS1, FRMD3, FRMPD4, FRRS1L, FRY, FSD1, FSD1L, FSTL1, FSTL3, FSTL5, FUT9, FXYD1, FXYD6, FXYD7, FYN, FYRD1, FZD3, G2E3, G3BP2, GABARAPL1, GABBR1, GABBR2, GABRA1, GABRA3, GABRA4, GABRA5, GABRB2, GABRB3, GABRG1, GABRG2, GABRG3, GAD1, GAD2, GALK2, GALNT13, GALNT17, GAP43, GAREM2, GAS7, GASK1B, GATM, GCA, GCC2, GDA, GDAP1, GDE1, GDI1, GET1, GFAP, GFOD1, GFPT1, GHITM, GIT2, GJA1, GJB6, GLCE, GLI3, GLIPR1, GLIS3, GLMN, GLRA3, GLRB, GLRX, GLS, GLS2, GLUD1, GLUL, GMCL1, GMFB, GNAI1, GNAL, GNAS, GNB1, GNB5, GNG2, GNG3, GNPTAB, GOLGA8A, GOLGA8B, GOLIM4, GOLM2, GOLT1B, GOT1, GPAM, GPAT2, GPATCH8, GPC5, GPD1L, GPHN, GPLD1, GPR12, GPR137C, GPR155, GPR158, GPR180, GPR22, GPR37L1, GPR63, GPR85, GPRASP1, GPRC5B, GPT2, GRAMD1C, GRAMD2B, GRB10, GRB14, GRHL1, GRIA1, GRIA2, GRIA3, GRIA4, GRID2, GRIK1, GRIK2, GRIK3, GRIN1, GRIN2A, GRIN2B, GRIN2C, GRIN3A, GRIP1, GRIP2, GRK3, GRM1, GRM5, GRM7, GRSF1, GSE1, GSKIP, GSN, GSTA4, GSTM2, GSTM5, GSTO1, GTF3A, GUCY1A2, GUCY1B1, GUK1, GULP1, H2AZ1, HACE1, HAGH, HAPSTR1, HARS1, HAX1, HBS1L, HCFC2, HCN1, HDAC1, HDAC2, HDAC9, HDGFL3, HDX, HECTD2, HECW1, HECW2, HEPACAM, HEPH, HERC1, HERPUD1, HES1, HES5, HEXB, HHATL, HHIPL1, HID1, HIF3A, HIKESHI, HINT1, HIP1R, HIVEP2, HIVEP3, HLF, HMG20B, HMGB1, HMGN4, HNRNPDL, HNRNPLL, HOMER1, HOOK1, HPCAL4, HPRT1, HPSE2, HRH2, HS3ST4, HS6ST3, HSBP1, HSD17B14, HSF2, HSP90AA1, HSP90AB1, HSP90B1, HSPA12A, HSPA13, HSPA4L, HSPA8, HSPB3, HSPH1, HTR2A, HTRA1, HYCC2, IARS1, IBTK, ICA1, ICA1L, ICE1, ID2, ID3, ID4, IDS, IER3IP1, IFITM3, IFNAR1, IFNGR1, IFNGR2, IFT80, IGF1, IGFBP7, IGFN1, IGL, IGSF21, IGSF8, IGSF9B, IL17RB, IL17RC, IL1RAPL1, IL33, INA, INPP4A, INPP5F, INPPL1, INTU, IPCEF1, IQCK, IQSEC3, IRAG1, IRAG2, ISCA1, ISCU, ITFG1, ITGA6, ITGA7, ITGB1BP1, ITGB4, ITM2B, ITPKB, ITPR1, ITPR2, ITPRID2, ITSN2, IVNS1ABP, JAG2, JAK1, JAKMIP1, JAM3, JKAMP, JMJD1C, JPH1, JPH4, KALRN, KANK1, KAT2B, KATNAL2, KAZN, KBTBD6, KCNA1, KCNA3, KCNA6, KCNAB1, KCNB1, KCNC1, KCNC2, KCND2, KCNH1, KCNH3, KCNH7, KCNIP4, KCNJ10, KCNJ3, KCNJ6, KCNK1, KCNMA1, KCNMB4, KCNN3, KCNQ2, KCNQ3, KCNQ5, KCNT1, KCNT2, KCNV1, KCTD12, KCTD15, KCTD16, KHDRBS2, KHDRBS3, KIAA0513, KIAA0825, KIAA1217, KIAA1549, KIAA1549L, KIAA1755, KIF3A, KIF3C, KIF5C, KIFAP3, KIFBP, KIT, KLF6, KLHDC3, KLHL11, KLHL2, KLHL42, KLHL5, KLHL7, KLKB1, KMT2E, KNOP1, KPNA1, KRAS, KRT222, KSR2, L1CAM, LAMA1, LAMB1, LAMB2, LAMP2, LAMTOR3, LANCL1, LARGE1, LARP1B, LARS1, LASP1NB, LCAT, LCN12, LCNL1, LCORL, LDB2, LDHA, LEO1, LEPROTL1, LFNG, LGALS3, LGALS8, LGI1, LGI2, LGI4, LGMN, LHX6, LIFR, LIMCH1, LIN7A, LIN7C, LINGO1, LINGO2, LMBRD1, LMBRD2, LMO4, LMO7, LMOD1, LMTK2, LNPK, LOC728392, LONRF2, LPCAT4, LPGAT1, LRATD1, LRFN5, LRIG1, LRP1, LRP11, LRP12, LRP4, LRP8, LRRC28, LRRC40, LRRC4C, LRRC7, LRRC8A, LRRC8B, LRRC8C, LRRFIP1, LRRK2, LRRTM2, LRRTM3, LRRTM4, LSAMP, LSM11, LSS, LUZP2, LY6E, LY6H, LYRM7, LYSMD2, LZTFL1, MACF1, MAGED1, MAGEH1, MAGI1, MAGI2, MAL2, MAML2, MAN1A1, MAN1A2, MAN1C1, MAN2A1, MANBAL, MAP1A, MAP1B, MAP1LC3A, MAP1LC3B, MAP2, MAP2K1, MAP2K4, MAP3K7, MAP3K9, MAP4K3, MAP6, MAP7, MAP7D2, MAP9, MAPK1, MAPK9, MARK1, MAST1, MAST3, MAT2B, MATR3, MBNL2, MBP, MCF2, MCF2L, MCTP1, MDGA2, MDH1, MED21, MED23, MEF2A, MEF2C, MEGF10, MEIS2, MEIS3, MERTK, MEST, METRN, MFAP3L, MFGE8, MFN1, MGST1, MGST3, MIA3, MICAL1, MICAL2, MICALL2, MICOS10, MICU1, MICU2, MICU3, MID1, MIGA1, MIS18BP1, MKRN1, MLC1, MLIP, MLLT11, MLXIPL, MMD, MMD2, MMP16, MMP17, MNAT1, MNS1, MOAP1, MOCS2, MORF4L1, MORF4L2, MOSMO, MOV10, MPDZ, MPHOSPH8, MPP1, MPPED1, MRAP2, MRFAP1, MRO, MROH7, MRPL50, MRPL57, MRTFB, MSANTD4, MSH2, MSI2, MSRA, MT-CO1, MT1E, MT1F, MT1G, MT1H, MT1M, MT1X, MT2A, MT3, MTCL1, MTCL3, MTMR10, MTMR6, MTMR7, MTSS1, MTSS2, MTURN, MTUS2, MTX2, MXD4, MXRA7, MYBPC1, MYH10, MYL12B, MYO10, MYO15B, MYO16, MYO1B, MYO5A, MYO5C, MYO6, MYORG, MYRIP, MYT1L, MZT1, N4BP2, N4BP2L1, NAA20, NAALAD2, NAB1, NACC2, NAE1, NALCN, NALF1, NAP1L1, NAP1L2, NAP1L3, NAP1L5, NAPB, NAPG, NARS1, NAT10, NAV2, NBAS, NBEA, NBPF14, NBPF19, NBPF26, NCALD, NCAM2, NCAN, NCDN, NCEH1, NCKAP5, NCOA7, NCR3LG1, NDFIP1, NDFIP2, NDN, NDRG2, NDRG3, NDST3, NDUFA1, NDUFA10, NDUFA12, NDUFA5, NDUFA8, NDUFAF4, NDUFB1, NDUFB8, NDUFS5, NEBL, NECAB1, NECAB2, NECAP1, NEDD4L, NEDD8, NEFL, NEFM, NEGR1, NEK1, NEK10, NELL1, NELL2, NENF, NETO1, NETO2, NEUROD6, NFASC, NFATC4, NFE2L2, NFIA, NFXL1, NFYB, NGEF, NGRN, NHERF1, NHLRC3, NHP2, NHSL1, NIN, NIPA1, NIPAL2, NIPAL3, NIPSNAP3A, NIPSNAP3B, NISCH, NKAIN2, NKAIN3, NKAIN4, NKRF, NKX2-2, NLGN1, NLGN4Y, NLK, NME1, NMNAT2, NNAT, NNT, NOAZFP, NOP58, NOS1AP, NOTCH1, NOTCH2, NPAS3, NPL, NPM1, NPM2, NPTN, NPTX1, NPTX2, NPTXR, NPY1R, NR3C1, NRBP2, NREP, NRGN, NRIP3, NRSN1, NRSN2, NRXN3, NSF, NSG1, NSG2, NSMF, NT5C3A, NT5DC3, NTM, NTN4, NTNG2, NTRK2, NTSR2, NUAK1, NWD1, NWD2, NXPH1, NXPH2, NYAP2, OAF, OAZ1, OCIAD1, OCIAD2, ODF2L, ODR4, OGFRL1, OLFM1, OLFM3, OMG, OPCML, OPHN1, OPRM1, OPTN, OSBPL3, OSBPL8, OTOGL, OTUD3, OXCT1, OXR1, P2RX7, PABIR2, PACSIN1, PADI2, PAFAH1B1, PAIP2, PAK1, PAK3, PAK5, PALLD, PALM2AKAP2, PAM, PAMR1, PAPLN, PAPOLG, PAPSS1, PAQR3, PAQR6, PAQR8, PARD3, PARD3B, PARM1, PARP8, PAX6, PBXIP1, PCDH10, PCDH11X, PCDH15, PCDH17, PCDH19, PCDH20, PCDH7, PCDH8, PCID2, PCLO, PCMT1, PCMTD2, PCNP, PCNT, PCNX2, PCP4, PCP4L1, PCSK1, PCSK1N, PCSK2, PCYOX1, PCYOX1L, PDCD5, PDCD6, PDCD7, PDE10A, PDE1A, PDE1B, PDE1C, PDE2A, PDE4D, PDE8B, PDGFRB, PDHB, PDIA2, PDIA3, PDK3, PDK4, PDLIM5, PDP1, PDS5A, PDS5B, PDXP, PDZD2, PDZRN4, PEBP1, PEG10, PEG3, PELI1, PER3, PEX3, PEX5L, PFDN1, PFDN2, PFKFB2, PFKFB3, PFKP, PGAP1, PGAP4, PGBD5, PGGHG, PGK1, PGM2L1, PGM3, PGRMC1, PHACTR3, PHF20L1, PHF21B, PHGDH, PHKA1, PHLDA1, PHLDB1, PHLDB2, PHLPP2, PHTF1, PHTF2, PHYHD1, PHYHIP, PI4KA, PIANP, PIAS2, PIEZO1, PIGC, PIGK, PIK3C2A, PIK3C3, PIK3CB, PIK3R1, PIN1, PIP4P2, PIP5K1B, PITHD1, PITPNC1, PJA2, PKD1, PKIA, PKP4, PLAGL1, PLCB1, PLCB4, PLCG1, PLCL2, PLCXD3, PLD3, PLEKHA1, PLEKHA5, PLEKHB1, PLEKHB2, PLEKHG1, PLEKHM3, PLIN5, PLK2, PLOD2, PLP1, PLPP3, PLPPR1, PLPPR4, PLPPR5, PLSCR4, PLTP, PLXDC1, PLXNA1, PLXNA4, PLXNB1, PLXNB3, PLXNC1, PMP2, PMP22, PNMA1, PNMA2, PNMA8A, PNOC, PNPLA7, POC5, PODXL2, POLE4, POLR2K, POMP, PON2, POU2F2, POU3F2, PPA1, PPARA, PPFIA1, PPFIA2, PPFIBP1, PPHLN1, PPIA, PPIP5K1, PPM1A, PPM1G, PPM1H, PPP1R16B, PPP1R1B, PPP1R2, PPP1R21, PPP1R3C, PPP2CA, PPP2CB, PPP2R1A, PPP2R1B, PPP2R5C, PPP3CA, PPP4R1, PPT1, PRDM16, PRDM2, PRDX2, PRDX3, PRDX6, PREPL, PREX1, PREX2, PRICKLE1, PRKAA2, PRKACB, PRKAG2, PRKAR1A, PRKAR1B, PRKAR2B, PRKCB, PRKCE, PRKCG, PRKCI, PRMT8, PRNP, PRODH, PROX1, PRPF39, PRRX1, PRUNE2, PSAT1, PSD2, PSIP1, PSMA1, PSMA4, PSMA6, PSMA7, PSMB4, PSMC3, PSMC6, PSMD10, PSMD2, PTAR1, PTBP3, PTCH1, PTCHD4, PTER, PTGDS, PTGES3, PTHLH, PTK2B, PTN, PTP4A1, PTP4A2, PTPN11, PTPN2, PTPN4, PTPN5, PTPRB, PTPRD, PTPRE, PTPRK, PTPRM, PTPRN, PTPRN2, PTPRO, PTPRR, PTPRT, PTPRZ1, PTS, PUM1, PUM2, PUM3, PURA, PUS7L, PXDN, PXK, PYGM, QDPR, QKI, QPCT, R3HDM1, RAB11A, RAB15, RAB18, RAB1A, RAB26, RAB27B, RAB2A, RAB31, RAB34, RAB3B, RAB3C, RAB3IP, RAB40B, RAB6B, RABGAP1L, RAC1, RACK1, RAD21, RALGPS2, RALYL, RAMP1, RANBP17, RANBP2, RANBP3L, RAP1GAP, RAP2A, RAPGEF2, RAPGEF3, RAPGEF4, RAPGEF5, RAPGEF6, RAPH1, RASA2, RASAL1, RASAL2, RASGEF1A, RASGRF1, RASGRF2, RASGRP1, RASSF4, RBFOX1, RBFOX2, RBFOX3, RBM24, RBM25, RBM28, RBM48, RBMX, RBP4, RBX1, RCAN2, RCN2, REEP1, REEP5, RELCH, RELN, REPS2, RESF1, REST, RETREG1, RFK, RFX4, RGCC, RGL2, RGL3, RGMA, RGMB, RGS17, RGS2, RGS20, RGS4, RGS6, RGS7, RGS7BP, RGS9, RHBDD2, RHOBTB1, RHOBTB3, RHOJ, RICTOR, RIMBP2, RIMKLB, RIMS1, RIMS2, RIMS3, RIPOR2, RLBP1, RLF, RNASET2, RNF11, RNF112, RNF144A, RNF145, RNF149, RNF150, RNF175, RNF180, RNF187, RNF213, RNF43, RNF6, RNF7, RNFT1, RNPS1, ROBO1, ROBO2, ROBO3, ROCK2, RPAIN, RPH3A, RPL13A, RPL14, RPL15, RPL21, RPL22, RPL24, RPL26, RPL27, RPL34, RPL35A, RPL36, RPL37, RPL41, RPL6, RPL7, RPL7L1, RPL9, RPLP1, RPS12, RPS14, RPS18, RPS19, RPS20, RPS21, RPS23, RPS27A, RPS29, RPS3, RPS3A, RPS6KA3, RPS6KA6, RPS8, RPSA, RRP15, RSRP1, RTF1, RTN1, RTN3, RTN4, RTTN, RUFY2, RUNDC3A, RUNDC3B, RUNX1T1, RUSC1, RXFP1, RYR2, RYR3, S100A13, S100A16, S100B, S1PR1, SAMD12, SANBR, SAP18, SARAF, SASH1, SAT1, SATB1, SATB2, SBDS, SCAI, SCAMP1, SCAMP5, SCARA3, SCD, SCFD1, SCG2, SCG5, SCN1A, SCN2A, SCN2B, SCN3A, SCN3B, SCN8A, SCN9A, SCOC, SCPEP1, SDC4, SEC14L5, SEC24D, SEC62, SECISBP2L, SELENBP1, SELENOH, SELENOI, SELENOW, SEMA3B, SEMA3C, SEMA3E, SEMA4F, SERGEF, SERINC1, SERINC3, SERPINE2, SERPINI1, SERTM1, SESN1, SETBP1, SEZ6, SEZ6L, SEZ6L2, SFXN5, SGK1, SGSM1, SGTB, SH2D5, SH3BP2, SH3GL2, SH3GL3, SH3PXD2A, SH3PXD2B, SHANK2, SHANK3, SHC3, SHISA7, SHISA9, SHTN1, SIDT1, SIGIRR, SIPA1L2, SKAP2, SKIC3, SKIL, SKP1, SLAIN1, SLC12A2, SLC12A5, SLC13A5, SLC14A1, SLC15A2, SLC16A14, SLC16A7, SLC16A9, SLC17A7, SLC18B1, SLC1A1, SLC1A2, SLC1A3, SLC1A4, SLC22A17, SLC24A2, SLC25A14, SLC25A18, SLC25A29, SLC25A3, SLC25A36, SLC25A4, SLC25A46, SLC25A48, SLC26A4, SLC29A1, SLC2A13, SLC2A3, SLC30A9, SLC35A1, SLC35B4, SLC35F3, SLC36A4, SLC37A3, SLC38A2, SLC39A10, SLC39A12, SLC39A6, SLC3A2, SLC41A2, SLC44A1, SLC44A5, SLC4A10, SLC4A3, SLC4A4, SLC4A7, SLC4A8, SLC60A1, SLC6A15, SLC6A17, SLC7A11, SLC7A14, SLC8A1, SLC8A2, SLC9A6, SLCO1C1, SLCO3A1, SLF1, SLIT1, SLIT2, SLIT3, SLITRK1, SLITRK4, SLITRK5, SLU7, SMAP2, SMARCA1, SMIM17, SMIM29, SMIM43, SMO, SMOX, SMTN, SNAP25, SNAP91, SNAPC3, SNCA, SNCB, SNORC, SNRNP27, SNRNP70, SNRPC, SNTA1, SNTG1, SNU13, SNX10, SNX13, SNX2, SNX3, SOD1, SOHLH1, SON, SORBS1, SORBS2, SORBS3, SORCS1, SORCS3, SOX2, SOX4, SOX6, SOX9, SPAG9, SPARCL1, SPATA6, SPCS1, SPCS3, SPHKAP, SPIN3, SPINT2, SPOCK1, SPOCK3, SPON1, SPTBN1, SPTBN2, SRCIN1, SRD5A3, SREBF1, SRGAP1, SRGAP2, SRPK1, SRPK2, SRRM2, SRRM3, SRRM4, SRSF11, SRSF7, SS18L2, SSR1, SST, SSTR1, SSTR2, SSX2IP, ST3GAL6, ST6GALNAC5, ST8SIA3, ST8SIA4, STAT4, STAU2, STK3, STK33, STK39, STMN1, STMN2, STMN3, STMN4, STOM, STON2, STOX1, STOX2, STRAP, STRBP, STT3B, STX12, STX1A, STX3, STXBP1, STXBP5, STXBP5L, SUB1, SUCLA2, SULF1, SULF2, SULT4A1, SUMO1, SUMO3, SUSD4, SV2A, SV2B, SVOP, SYBU, SYCE1, SYN1, SYN2, SYNDIG1, SYNE1, SYNGR1, SYNGR3, SYNJ1, SYNJ2, SYNPO2, SYNPR, SYP, SYT1, SYT13, SYT14, SYT16, SYT4, SYT5, SYT7, SYTL2, SYTL4, TAC1, TACC2, TAF1D, TAF9, TAFA2, TAGLN3, TANC2, TAOK3, TAPT1, TARBP1, TARS3, TASOR, TASP1, TATDN3, TAX1BP1, TBC1D23, TBC1D4, TBC1D9, TBL1X, TBPL1, TCEAL1, TCEAL2, TCEAL4, TCEAL5, TCEAL6, TCEAL7, TCEAL8, TCERG1, TCF7L2, TCIM, TCP1, TENM1, TENM3, TERF2IP, TESPA1, TET1, TEX2, TF, TGOLN2, THOC7, THRB, THY1, TIMM17A, TIMM21, TIMP2, TIMP3, TIPRL, TJP2, TLE1, TLE2, TLK1, TLN2, TLR4, TM2D2, TM2D3, TM6SF1, TM9SF3, TMA7, TMED4, TMEFF2, TMEM106B, TMEM106C, TMEM130, TMEM14A, TMEM151B, TMEM160, TMEM178A, TMEM181, TMEM184B, TMEM196, TMEM220, TMEM242, TMEM258, TMEM35A, TMEM47, TMEM50A, TMEM59, TMEM59L, TMEM70, TMEM9B, TMF1, TMPRSS5, TMSB10, TMSB4X, TMT1A, TMX4, TNC, TNFRSF21, TNFRSF25, TNIK, TNKS, TNPO1, TNS3, TOB2, TOGARAM1, TOM1L2, TOMM20, TOMM70, TP53BP2, TPCN1, TPD52, TPD52L1, TPGS2, TPI1, TPM1, TPM3, TPPP, TPST1, TRAK1, TRANK1, TRAPPC13, TRB, TRHDE, TRIL, TRIM2, TRIM23, TRIM36, TRIM37, TRIM47, TRIM8, TRIM9, TRIP6, TRMT11, TRPM2, TRPS1, TSC22D1, TSC22D4, TSHZ2, TSLIG3A, TSN, TSPAN13, TSPAN3, TSPAN5, TSPAN7, TSPYL1, TSPYL2, TSPYL4, TTC21B, TTC3, TTC9B, TTLL4, TTLL7, TTPA, TTYH1, TTYH2, TUBA1A, TUBA1B, TUBA4A, TUBB, TUBB2A, TUBB4A, TUBE1, TULP3, TULP4, TUSC3, TUT4, TXLNG, TXN, TXNDC16, UACA, UBASH3B, UBE2B, UBE2D3, UBE2E2, UBE2E3, UBE2K, UBE2N, UBE2QL1, UBE2T, UBE2V2, UBE2W, UBLCP1, UBR3, UCHL1, UCHL3, UCHL5, UFM1, UGCG, UHRF2, ULK2, UNC13A, UNC13B, UNC13C, UNC50, UNC5A, UNC79, UNC80, UPP1, UQCRB, UQCRC1, UQCRH, URB1, USP1, USP11, USP14, USP31, USP33, USP48, VAMP2, VAPA, VAV3, VCF1, VDAC1, VDAC2, VDAC3, VEGFA, VGF, VIM, VIPR1, VLDLR, VPS13A, VPS29, VPS35, VPS41, VPS50, VRK1, VSNL1, VSTM2A, VSTM2B, VTA1, VWA5B2, VWC2L, VWCE, WASF1, WDR19, WDR47, WDR54, WDR7, WDR83OS, WFS1, WIF1, WNT10B, WSCD2, WWC1, WWOX, XAF1, XKR4, XKR6, XRCC5, XRCC6, XYLT1, YAP1, YEATS2, YIPF5, YPEL5, YTHDC2, YWHAB, YWHAG, YWHAH, YWHAQ, YWHAZ, ZBBX, ZBTB11, ZBTB20, ZC3H13, ZCCHC12, ZCCHC17, ZDBF2, ZDHHC11B, ZDHHC21, ZDHHC23, ZEB2, ZFAND1, ZFHX4, ZFP36L1, ZFP36L2, ZFR2, ZHX3, ZMAT1, ZMAT2, ZMAT4, ZMPSTE24, ZNF184, ZNF195, ZNF25, ZNF273, ZNF365, ZNF382, ZNF385B, ZNF385D, ZNF449, ZNF519, ZNF536, ZNF540, ZNF667, ZNF704, ZNF706, ZNF710, ZNF791, ZNF804A, ZNRF3, ZYG11B, ZYX
